Paper: PMC11392812 (part 1 of 2)
Source: Rummagene, which extracts columns of genes from supplementary tables. Genes are given as human symbols even where the study used another organism, and not in the table's order.

Column: 41587_2023_1977_MOESM3_ESM.xlsx-Supplementary_Datasheet_1-Unnamed_0
Genes (2436): AAK1 AASDHPPT ABCA1 ABHD3 ABL1 ABRACL ABTB3 ACACA ACOXL ACSL3 ACSL4 ACSS3 ACTB ACTG1 ACTN1 ACTR3B ACVR2A ACVR2B ACYP2 ADAM12 ADAM23 ADAM9 ADAMTS12 ADAMTS19 ADAMTS6 ADAMTSL1 ADARB2 ADCY1 ADCY2 ADD2 ADD3 ADGRL2 ADGRL3 ADGRV1 ADIPOR2 ADK AEBP2 AFDN AFF2 AFF3 AFG2A AGAP1 AGK AGTPBP1 AHI1 AK4 AKAP1 AKAP10 AKAP11 AKAP13 AKAP6 AKIP1 AKIRIN1 ALCAM ALG8 ALK ALKBH7 ALMS1 ALPL ALS2 AMD1 AMPH ANAPC10 ANAPC11 ANAPC13 ANGPT1 ANK2 ANK3 ANKHD1 ANKIB1 ANKRD11 ANKRD12 ANKRD13C ANKRD17 ANKRD28 ANKRD36C ANKRD6 ANKS1A ANKS1B ANLN ANO10 ANO6 ANOS1 ANP32A ANP32B ANP32E ANTXR1 ANXA2 ANXA5 AOPEP AP1AR AP2M1 AP3B1 AP3D1 APAF1 APBB2 APC APELA APEX1 APLF APLP2 APOLD1 APP AR ARGLU1 ARHGAP11A ARHGAP11B ARHGAP19 ARHGAP21 ARHGAP32 ARHGAP35 ARHGAP6 ARHGEF10 ARHGEF12 ARHGEF39 ARHGEF4 ARID1B ARID2 ARID3A ARID3B ARID4B ARIH1 ARL15 ARL17B ARL2 ARL4C ARL6IP1 ARL6IP6 ARLN ARMC1 ARMC9 ARPC2 ARSB ARSG ASAP1 ASAP2 ASAP3 ASCC3 ASCL1 ASF1B ASGR1 ASH1L ASIC2 ASPH ASPM ASTN2 ASXL1 ASXL2 ASXL3 ATAD2 ATAD5 ATF2 ATF7IP ATF7IP2 ATG10 ATL2 ATOX1 ATP11B ATP1A2 ATP2B1 ATP2B4 ATP2C2 ATP5F1A ATP5F1B ATP5F1D ATP5F1E ATP5MC2 ATP5MC3 ATP5MF ATP5MG ATP5MJ ATP5PB ATP5PF ATP5PO ATP6V1G1 ATP7B ATP8A2 ATP8B1 ATR ATRN ATRNL1 ATRX ATXN1 ATXN2 ATXN7L1 AUH AURKA AURKAIP1 AURKB AUTS2 AVEN B3GALT5 BACC1 BAHCC1 BANF1 BARD1 BASP1 BAZ2B BBS9 BCAS3 BCAT1 BCKDHB BCL11A BCL2 BCL2L12 BCL2L14 BCR BEX3 BICD1 BIRC2 BIRC5 BIRC6 BLM BLTP3B BMP2K BMP5 BMPR1A BMPR1B BNC2 BNIP3 BNIP3L BOC BORA BRAF BRCA1 BRCA2 BRD3 BRD7 BRD8 BRI3 BRI3BP BRIP1 BRK1 BSG BTBD1 BTBD10 BTBD3 BTF3 BTG1 BTG2 BUB1 BUB1B BUB3 C11orf96 C12orf57 C12orf75 C13orf42 C18orf54 C19orf53 C21orf58 C2CD5 C2orf69 C5orf34 C6orf141 CACHD1 CACNA1A CACNA1B CACNA1C CACNA2D1 CACNA2D3 CADM1 CADM2 CADPS CALB2 CALCR CALD1 CALM1 CALM2 CALM3 CALN1 CALR CAMK2D CAMK2N1 CAMKMT CAMLG CARD8 CARMIL1 CASK CASP8AP2 CBFB CBL CBX1 CBX3 CBX5 CCDC124 CCDC138 CCDC14 CCDC141 CCDC148 CCDC150 CCDC18 CCDC181 CCDC182 CCDC25 CCDC59 CCDC66 CCDC77 CCDC88A CCL14 CCNA2 CCNB1 CCNB1IP1 CCNB2 CCND1 CCND2 CCNF CCNG1 CCNG2 CCNI CCNI2 CCT2 CCT5 CCT7 CCT8 CD200 CD24 CD47 CD63 CDC20 CDC25C CDC27 CDC42BPA CDC42SE2 CDC45 CDC6 CDC7 CDCA2 CDCA3 CDCA4 CDCA5 CDCA8 CDH10 CDH11 CDH12 CDH2 CDH23 CDH4 CDH9 CDHR3 CDIN1 CDK1 CDK14 CDK15 CDK16 CDK19 CDK2AP1 CDK5RAP2 CDK6 CDKAL1 CDKN1C CDKN3 CDON CDV3 CDYL CEBPG CECR2 CEMIP2 CENPA CENPC CENPE CENPF CENPI CENPK CENPL CENPN CENPP CENPU CENPV CEP112 CEP128 CEP135 CEP152 CEP162 CEP170 CEP192 CEP295 CEP350 CEP43 CEP44 CEP55 CEP57 CEP57L1 CEP63 CEP70 CEP78 CEP83 CEP85 CEP97 CERK CERS6 CFAP20DC CFAP96 CFL1 CGGBP1 CHAF1A CHAF1B CHCHD3 CHD1 CHD2 CHD4 CHD6 CHD9 CHEK1 CHEK2 CHIC1 CHKA CHML CHN1 CHORDC1 CHRM3 CHST11 CILK1 CIP2A CIRBP CIT CITED2 CKAP2 CKAP2L CKAP5 CKB CKS1B CKS2 CLASP1 CLDN6 CLEC10A CLIC4 CLIP1 CLMP CLN6 CLSPN CLSTN2 CLVS1 CLYBL CMC2 CMSS1 CMTM7 CNBP CNKSR3 CNN2 CNN3 CNOT10 CNTLN CNTN3 CNTN4 CNTNAP2 CNTNAP3 CNTNAP3B CNTRL COA1 COBL COG6 COIL COL11A1 COL1A2 COL2A1 COL4A5 COL4A6 COL5A2 COL9A1 COMMD1 COMMD10 COMMD6 COP1 COPG2 COTL1 COX10 COX4I1 COX5A COX6B1 COX6C COX7A2L COX7C COXFA4 CPAP CPEB2 CPED1 CRABP1 CRABP2 CRACD CRADD CREBBP CREM CRIM1 CRLF3 CRPPA CSAD CSDE1 CSE1L CSMD2 CSNK1G1 CSNK1G3 CSNK2B CSRNP3 CSRP2 CTBP2 CTCF CTDSPL CTDSPL2 CTNNA1 CTNNA2 CTNNA3 CTNND2 CTPS1 CUL3 CUL5 CUX1 CUX2 CXADR CYBRD1 CYP26A1 CYRIB DAAM1 DAB1 DACH1 DACH2 DAP3 DAZL DBF4 DBF4B DBI DCAF10 DCAF6 DCAF7 DCDC1 DCP2 DCUN1D4 DDAH2 DDB2 DDIT4 DDX10 DDX11 DDX24 DDX39A DDX3X DEK DENND1A DENND2A DENND2B DEPDC1 DEPDC1B DGCR8 DGKG DGKH DGKI DHFR DHRS7B DHRSX DHX15 DHX36 DIAPH2 DIAPH3 DICER1 DIP2B DLEU7 DLG1 DLG2 DLGAP1 DLGAP2 DLGAP5 DLK1 DLL1 DLL3 DNA2 DNAAF9 DNAH14 DNAJA1 DNAJB6 DNAJC11 DNAJC21 DNAJC24 DNAJC4 DNAJC8 DNAJC9 DNM1L DNMT1 DNMT3A DNMT3B DNPH1 DOCK1 DOCK3 DOCK4 DOCK7 DPH6 DPP10 DPYSL3 DPYSL5 DRC8 DSCC1 DSN1 DSP DSTN DTL DTNB DTNBP1 DUT DYM DYNC1LI1 DYNC2H1 DYNC2I1 DYNLL1 DYNLRB1 DYRK1A DZIP3 E2F3 E2F7 EBF2 ECT2 EDA EEF1A1 EEF1AKMT2 EEF1B2 EEF1D EEF1G EEF2 EFCAB11 EFL1 EFNA5 EFNB1 EFNB2 EGF EGFR EGLN3 EGR2 EHBP1 EHMT1 EHMT2 EID1 EIF1 EIF1AX EIF1B EIF2AK4 EIF2S2 EIF2S3 EIF3A EIF3B EIF3E EIF3F EIF3H EIF3I EIF3K EIF3L EIF4A1 EIF4A2 EIF4B EIF4E EIF4EBP2 EIF4G2 EIF4G3 EIF5 EIF5A ELAPOR2 ELF2 ELL2 ELMO1 ELOB ELOVL6 ELP4 EMC6 EML4 ENO1 ENO2 ENOX2 ENPEP ENTPD4 ENTREP2 ENY2 EPB41 EPB41L3 EPB41L5 EPHA4 EPHA7 EPHB2 EPS8 ERBB4 ERC1 ERC2 ERGIC3 ERH ERI1 ERI2 ESCO2 ESPL1 ESYT2 ETNK1 EXO1 EXOC2 EXOC4 EXOC6 EXOC6B EXOG EXT1 EYA1 EZH2 EZR FAF1 FAM111B FAM117B FAM124A FAM13A FAM13B FAM168A FAM169A FAM193A FAM222B FANCA FANCB FANCC FANCD2 FANCI FANCL FANCM FANK1 FAR2 FARP1 FARS2 FARSB FASTKD1 FAT3 FAU FBL FBLN1 FBLN7 FBXL13 FBXL17 FBXL5 FBXL7 FBXO11 FBXO16 FBXO21 FBXO22 FBXO34 FBXO5 FBXW11 FBXW7 FBXW8 FCHSD2 FDFT1 FER FGF12 FGF13 FGF14 FGFBP3 FGFR1 FGFR2 FGGY FHIP1A FHIT FHOD3 FIGN FILIP1 FILIP1L FIRRM FJX1 FKBP1A FKBP3 FKBP8 FLVCR1 FMNL2 FNBP1L FNDC3A FNDC3B FNIP1 FOCAD FOXB1 FOXJ3 FOXK2 FOXM1 FOXN3 FRAS1 FREM1 FRMD3 FRMD4A FRMD4B FRMD5 FRS2 FRY FRYL FSCN1 FSIP2 FST FTH1 FTL FUS FUT8 FUT9 FXR1 FZD2 FZD3 FZD7 G2E3 G3BP1 G3BP2 GAB1 GAB2 GABARAP GABBR1 GABRB3 GADD45G GADD45GIP1 GALNT13 GALNT17 GALP GAPDH GAS2L3 GATAD2A GATAD2B GBE1 GCNT1 GDA GDI2 GEN1 GFPT2 GIGYF1 GIGYF2 GINS1 GINS4 GJA1 GJC1 GJC2 GJD3 GKAP1 GLRA1 GLRA2 GLRX5 GLUL GMDS GMPR GNAI2 GNAQ GNAS GNG2 GNG5 GNGT1 GOLM2 GPATCH2 GPATCH2L GPATCH8 GPBP1L1 GPC3 GPC4 GPC6 GPD2 GPHN GPI GPM6B GPR173 GPSM2 GPX4 GRAMD1B GRB10 GREB1 GREB1L GRIA1 GRID2 GRIN2A GRIN2B GRIP1 GRK3 GRM7 GRM8 GRTP1 GSPT1 GSTCD GSTP1 GTF3C6 GTSE1 GUK1 GULP1 GYPC H1-0 H1-10 H1-2 H1-3 H1-4 H1-5 H2AC20 H2AJ H2AX H2AZ1 H2AZ2 H3-3A H3-3B H4C3 HACD2 HACD3 HDAC4 HDAC8 HDGF HECTD2 HECTD4 HELLS HERC2 HERC4 HES4 HFM1 HHAT HIBADH HIGD2A HILPDA HINT1 HIVEP3 HJURP HMG20A HMGA1 HMGA2 HMGB1 HMGB2 HMGB3 HMGCLL1 HMGN1 HMGN2 HMGN3 HMMR HNRNPA0 HNRNPA1 HNRNPA2B1 HNRNPA3 HNRNPAB HNRNPC HNRNPD HNRNPH3 HNRNPK HNRNPM HNRNPU HNRNPUL1 HOMER1 HP1BP3 HPRT1 HPSE2 HS3ST4 HS3ST5 HS6ST2 HSBP1 HSD17B11 HSP90AA1 HSP90AB1 HSP90B1 HSPA4 HSPA8 HSPA9 HSPB1 HSPD1 HSPE1 HUNK HUWE1 HYCC1 HYDIN IARS1 ID2 ID3 IDH1 IDS IFT122 IFT74 IFT80 IGF1R IGFBP2 IGFBP5 IGFBPL1 IGSF1 IGSF11 IKBIP IL1RAPL1 ILDR2 ILF2 ILF3 IMMP1L IMMP2L IMPDH2 INCENP INO80 INSIG2 INTS6 INVS IPO11 IPO5 IPO7 IPO9 IQGAP2 IQGAP3 IREB2 IRS1 IRS2 IRX2 ISCA2 ITCH ITFG1 ITGA11 ITGA6 ITGB3BP ITGB8 ITPR1 JAG1 JAKMIP2 JARID2 JMJD1C JPT1 KANK1 KANSL1 KANSL1L KANTR KAT6B KATNAL1 KATNBL1 KAZN KBTBD2 KCMF1 KCNB2 KCND2 KCNH7 KCNIP1 KCNK12 KCNT2 KCTD1 KCTD9 KDELR1 KDM1A KDM2B KDM4B KDM5B KHDRBS2 KHDRBS3 KIAA0586 KIAA1217 KIAA1328 KIAA1549 KIF11 KIF14 KIF15 KIF16B KIF18A KIF18B KIF20A KIF20B KIF21A KIF22 KIF23 KIF24 KIF26B KIF2A KIF2C KIF4A KIF5B KIFC1 KIZ KLF12 KLF6 KLF7 KLHDC8A KLHL23 KLHL24 KLHL29 KLHL4 KLHL41 KLHL7 KLHL8 KLK10 KMT2C KMT5A KMT5B KNL1 KNOP1 KNSTRN KNTC1 KPNA2 KPNA3 KPNA4 KPNB1 KRAS L1TD1 LAMA1 LAMB1 LAMC1 LAMTOR1 LARGE1 LARP4B LARP7 LASP1 LBR LCORL LDB2 LDHA LDHB LDLR LDLRAD3 LEF1 LEPR LFNG LGI1 LGR4 LHFPL6 LIG1 LIMCH1 LIN28A LIN28B LIN52 LIN9 LIX1 LMBR1 LMNB1 LMNB2 LMO4 LPP LRBA LRCH3 LRIG1 LRIG2 LRP1 LRP2 LRP6 LRPPRC LRRC49 LRRC4C LRRC7 LRRC71 LRRC72 LRRC75A LRRFIP2 LRRN1 LRRTM3 LRRTM4 LSAMP LSM14A LSM2 LSM4 LSM5 LSM7 LTA4H LTBP1 LUZP2 LYN LYPD6 LYPLA1 MACO1 MACROD2 MAD1L1 MAD2L1 MAGED1 MAGEF1 MAGI1 MAGI3 MALT1 MAMDC2 MAML2 MAML3 MAN2A1 MAP1B MAP1LC3B MAP2 MAP3K3 MAP4 MAP4K4 MAPK10 MAPK14 MAPK8 MAPKAP1 MARCKS MARCKSL1 MARK3 MAST2 MASTL MBD5 MBNL2 MBNL3 MCC MCF2L2 MCM10 MCM3 MCM4 MCM8 MCPH1 MCU MDC1 MDFIC MDGA2 MDK ME1 MECOM MED12L MED13 MED13L MED14 MED27 MEGF9 MEIOB MEIS1 MEIS2 MELK MEST METRN METTL15 METTL4 MFAP1 MGAT5 MGME1 MGMT MICAL2 MICAL3 MICU1 MID1 MIDN MIF MIS18BP1 MKI67 MLEC MLF2 MLLT10 MMP16 MMS22L MNAT1 MND1 MOB3B MORF4L1 MORF4L2 MPDZ MPHOSPH9 MRFAP1 MRPL1 MRPL51 MRPS24 MRPS28 MRPS6 MRTFA MRTFB MSANTD2 MSH2 MSH5 MSI2 MSL2 MT-ATP6 MT-CO1 MT-CO2 MT-CO3 MT-CYB MT-ND1 MT-ND2 MT-ND3 MT-ND4 MT-ND5 MTAP MTBP MTCL2 MTHFD1L MTM1 MTPN MTREX MTSS1 MTUS2 MXD3 MXI1 MYBL1 MYBL2 MYBPC1 MYCBP2 MYEF2 MYH9 MYL6 MYL6B MYLK MYO10 MYO19 MYO1D MYO9A MZF1 MZT1 MZT2A MZT2B N4BP1 NAA15 NAA16 NAA25 NAALAD2 NAALADL2 NACA NACA2 NALF1 NAP1L1 NASP NAV2 NAV3 NBAS NBEA NCALD NCAM1 NCAPD2 NCAPD3 NCAPG NCAPG2 NCAPH NCKAP5 NCOA1 NCOA2 NCOA3 NDC1 NDC80 NDE1 NDNF NDUFA11 NDUFA13 NDUFAF6 NDUFB10 NDUFB11 NDUFB2 NDUFB9 NDUFS4 NDUFS5 NDUFS6 NDUFV2 NEBL NECTIN3 NEDD8 NEIL3 NEK2 NELL2 NEMP1 NES NET1 NETO2 NF1 NFASC NFATC2IP NFATC3 NFIA NFIB NFYC NHLRC2 NHLRC3 NHP2 NHS NHSL1 NHSL2 NID2 NIN NINL NIPBL NKAIN2 NKAIN3 NKD1 NLGN1 NLGN4X NME1 NME2 NME4 NOB1 NONO NOP53 NOS1AP NOTCH2 NOVA1 NPAS2 NPAS3 NPC2 NPM1 NPTX1 NR2C1 NR2C2 NR2F2 NR6A1 NRAS NRCAM NRDC NREP NRF1 NRG1 NRG3 NRIP1 NRP2 NRXN1 NRXN3 NSA2 NSD1 NSD2 NSD3 NSMCE2 NSUN7 NT5DC2 NTM NTN1 NTRK2 NUCKS1 NUCLEOLIN NUDCD2 NUF2 NUFIP2 NUMA1 NUP107 NUP153 NUP155 NUP160 NUP214 NUP35 NUP43 NUP58 NUP93 NUP98 NUSAP1 NXN NXPH2 OAZ1 ODAD2 ODC1 ODF2 OGDH OIP5 OPCML OPRK1 ORC2 ORC3 ORC6 OSBPL3 OST4 OXA1L OXNAD1 OXSR1 P3H2 P4HA1 PA2G4 PAAF1 PABIR2 PABIR3 PABPC1 PAICS PAK1 PAK2 PAK3 PALLD PAM PANK3 PAPLN PAPSS1 PARD3 PARD3B PARK7 PARM1 PARP1 PARPBP PATJ PAWR PAX3 PAX6 PBK PBX3 PCBD1 PCBD2 PCBP1 PCBP2 PCCA PCDH11X PCDH18 PCDH7 PCDH9 PCLAF PCLO PCM1 PCNA PCNT PCNX2 PDAP1 PDE3B PDE4D PDE8A PDIA3 PDPN PDS5B PDSS2 PDZRN3 PEAK1 PEBP1 PFDN2 PFDN5 PFKFB4 PFN1 PFN2 PGAM1 PGK1 PGM1 PGM2L1 PHACTR1 PHACTR2 PHACTR4 PHB2 PHF21A PHF21B PHF6 PHF7 PHIP PHLDB2 PHLPP1 PHOX2A PHPT1 PHTF2 PIAS1 PIBF1 PIEZO2 PIF1 PIGL PIK3CA PIK3CB PIK3R3 PILRB PIMREG PINX1 PIP4K2A PITPNC1 PKD2 PKIB PKM PKNOX1 PKP4 PLCB1 PLCB4 PLCH1 PLCL2 PLD5 PLEKHA5 PLEKHA7 PLEKHG1 PLK1 PLK4 PLOD2 PLP1 PLPP1 PLPP3 PLPPR1 PLXDC2 PLXNA1 PLXNA2 PMEL PNISR PNPT1 PNRC1 PNRC2 POC1A POC5 PODXL POGZ POLA1 POLA2 POLD3 POLE2 POLH POLQ POLR2A POLR2J3 POLR3G PON2 POT1 POU2F1 POU3F1 POU3F2 PPA1 PPDPF PPIA PPM1B PPM1D PPM1E PPM1L PPP1CC PPP1R12A PPP1R12B PPP1R14B PPP1R9A PPP2R2A PPP2R2B PPP2R5C PPP2R5E PPP3CA PPP4R1 PPP4R2 PPP4R3A PPP4R4 PPP6R2 PPP6R3 PRAG1 PRC1 PRDM14 PRDX1 PRDX2 PRDX5 PRDX6 PRELID1 PRELID2 PREP PREX1 PRH1 PRICKLE1 PRICKLE2 PRIM1 PRIM2 PRKCA PRKCB PRKD3 PRKDC PRKG1 PRKN PRKX PRMT1 PRMT2 PRMT3 PRMT8 PRPF40A PRR11 PRRC2B PRRC2C PRSS23 PSD3 PSIP1 PSMA2 PSMA4 PSMA7 PSMB1 PSMB5 PSMC5 PSME4 PSPC1 PSRC1 PTAR1 PTCH1 PTCHD4 PTEN PTGES3 PTK2 PTK7 PTMA PTMS PTN PTP4A2 PTPN11 PTPN13 PTPN14 PTPN4 PTPN9 PTPRD PTPRG PTPRK PTPRM PTPRN2 PTPRS PTPRZ1 PTTG1 PTTG1IP PUF60 PUM2 PUM3 PUS7 QPRT QSER1 QTMAN R3HCC1L R3HDM1 R3HDM2 RAB10 RAB13 RAB1A RAB2A RABGAP1 RABGAP1L RABGEF1 RAC1 RAC3 RACGAP1 RACK1 RAD18 RAD21 RAD51AP1 RAD51B RAD54B RAD54L RAI14 RALA RALBP1 RAN RANBP1 RANBP17 RANGAP1 RAP1A RAP2B RAPGEF6 RARB RASA2 RASAL2 RASSF3 RASSF8 RBBP4 RBBP7 RBBP8 RBFOX1 RBFOX2 RBL1 RBL2 RBM12B RBM15 RBM17 RBM20 RBM26 RBM3 RBM6 RBM8A RBMS1 RBMS3 RBMX2 RBPMS RCCD1 RCOR1 RDH11 RDX RECK RERE REST REV3L REXO5 RFC1 RFC3 RFC4 RFWD3 RFX2 RFX3 RFX4 RFX7 RGL1 RGS12 RGS20 RGS3 RGS6 RHAG RHOA RIF1 RIMS2 RIOK3 RIPOR2 RNF115 RNF130 RNF168 RNF220 RNF26 RNF38 RNF43 RNF7 RNFT2 RNGTT ROBO1 ROBO2 ROCK2 ROR1 ROR2 RORA RPAP2 RPL10 RPL10A RPL11 RPL12 RPL13 RPL13A RPL14 RPL15 RPL17 RPL18 RPL18A RPL19 RPL21 RPL22 RPL23 RPL23A RPL24 RPL26 RPL27 RPL27A RPL28 RPL29 RPL3 RPL30 RPL31 RPL32 RPL34 RPL35 RPL35A RPL36 RPL36A RPL36AL RPL37 RPL37A RPL38 RPL39 RPL4 RPL41 RPL5 RPL6 RPL7 RPL7A RPL7L1 RPL8 RPL9 RPLP0 RPLP1 RPLP2 RPRD1A RPS10 RPS11 RPS12 RPS13 RPS14 RPS15 RPS15A RPS16 RPS17 RPS18 RPS19 RPS2 RPS20 RPS21 RPS23 RPS24 RPS25 RPS26 RPS27 RPS27A RPS28 RPS29 RPS3 RPS3A RPS4X RPS5 RPS6 RPS6KA3 RPS6KA5 RPS7 RPS8 RPS9 RPSA RPSA2 RPTOR RRAS2 RRM1 RRM2 RSBN1 RSBN1L RSL1D1 RSRC1 RTF1 RTKN2 RTN4 RTRAF RTTN RUMY2 RWDD1 RYBP RYR2 S100PBP SACK1D SACS SAE1 SALL4 SAMD12 SAMD4A SAMTOR SAP18 SAP30 SASH1 SAT1 SAT2 SATB2 SBF2 SC5D SCAF8 SCAI SCAPER SCD SCLT1 SCLY SCMH1 SCN8A SDC2 SDK1 SDK2 SEC11A SEC61B SELENOH SELENOW SEMA3A SEMA3C SEMA3E SEMA5A SEMA5B SEMA6A SENP6 SEPTIN11 SEPTIN7 SERBP1 SERF2 SESN1 SESN3 SESTD1 SET SETBP1 SETD2 SETX SF1 SF3B2 SF3B3 SFMBT1 SFMBT2 SFPQ SFRP1 SFRP2 SFXN5 SGO1 SGO2 SH3BGRL3 SH3D19 SH3KBP1 SH3RF1 SHANK2 SHCBP1 SHISA6 SHISA9 SHLD2 SHROOM3 SIK3 SIL1 SIMC1 SINHCAF SIPA1L1 SIPA1L2 SIVA1 SKA1 SKA2 SKA3 SKIDA1 SKP1 SKP2 SLC16A1 SLC1A3 SLC20A1 SLC25A12 SLC25A21 SLC25A3 SLC25A31 SLC25A32 SLC25A39 SLC25A40 SLC25A5 SLC25A6 SLC2A13 SLC2A3 SLC31A1 SLC35E3 SLC35F1 SLC35F3 SLC36A4 SLC38A1 SLC38A11 SLC39A11 SLC3A2 SLC4A7 SLC4A8 SLC5A3 SLC6A8 SLC7A11 SLC8A1 SLF1 SLIT2 SLMAP SLTM SMAD2 SMAD3 SMARCA5 SMARCE1 SMC1A SMC2 SMC3 SMC4 SMC5 SMC6 SMCHD1 SMDT1 SMG6 SMIM14 SMOC1 SMOC2 SMURF1 SMYD3 SNAPC1 SNAPC3 SND1 SNRNP200 SNRPB SNRPD1 SNRPD2 SNRPE SNRPF SNRPN SNTG1 SNTG2 SNX24 SNX25 SNX27 SNX6 SOBP SON SORBS1 SORBS2 SORCS1 SORT1 SOS2 SOX11 SOX12 SOX13 SOX2 SOX21 SOX4 SOX5 SOX9 SP3 SP4 SPA17 SPAG16 SPATA13 SPATS2 SPC25 SPDL1 SPECC1L SPIDR SPINK5 SPOCK1 SPRED1 SPSB4 SPTLC2 SRA1 SRBD1 SREK1IP1 SRGAP2 SRGAP2B SRGAP2C SRGAP3 SRI SRP14 SRPK2 SRRM1 SRRM2 SRSF10 SRSF2 SRSF3 SRSF4 SRSF9 SS18 SSB SSBP2 SSC4D SSR3 SSRP1 ST13 ST3GAL2 ST3GAL3 ST6GALNAC3 ST6GALNAC5 ST8SIA1 ST8SIA6 STAC STAG1 STAG2 STARD13 STARD3NL STAT3 STAU1 STAU2 STC1 STIL STK17B STK25 STK26 STK3 STK33 STMN1 STMP1 STOML3 STON2 STRBP STRN3 STS STX18 STX2 STXBP5 STXBP6 SUB1 SUGP2 SULF1 SUMF1 SUMO2 SUPT16H SUPT3H SVIL SYN2 SYN3 SYNCRIP SYNE2 SYT1 SYT10 SYT11 SYT14 TAB2 TACC3 TAF10 TAF7 TAFA5 TALDO1 TANC1 TANC2 TASOR2 TAX1BP1 TBC1D1 TBC1D31 TBC1D32 TBC1D4 TBC1D5 TBCA TBCD TBCEL TBCK TBL1XR1 TCEA1 TCEAL8 TCERG1 TCF12 TCF20 TCF4 TCF7L1 TCF7L2 TCP1 TDP1 TDRD3 TDRP TEAD1 TECPR2 TEK TENM2 TENM3 TENM4 TENT2 TENT4A TET3 TEX15 TEX2 TFCP2 TFDP1 TFDP2 TGFB2 TGFBR1 THADA THOC1 THRB TIAM1 TIAM2 TICRR TIGAR TIMM13 TIMM23 TIMP1 TJP1 TJP2 TKT TLE1 TLE4 TLK1 TLN1 TLN2 TMA7 TMCC1 TMEFF1 TMEM108 TMEM131L TMEM132B TMEM132C TMEM132D TMEM135 TMEM165 TMEM178B TMEM181 TMEM258 TMEM60 TMEM64 TMEM97 TMPO TMSB10 TMSB15A TMSB4X TMTC1 TMTC2 TNFAIP8 TNFRSF10B TNFRSF19 TNIK TNIP1 TNPO1 TNPO3 TNRC6B TNRC6C TNS3 TOB1 TOB2 TOMM20 TOMM6 TOMM7 TOP1 TOP2A TOP3A TOP6BL TOPBP1 TOX3 TPBG TPI1 TPM1 TPM2 TPM3 TPR TPT1 TPX2 TRAK1 TRAPPC1 TRAPPC10 TRAPPC8 TRAPPC9 TRERF1 TRIM2 TRIM24 TRIM28 TRIM59 TRIM71 TRIOBP TRMT112 TROAP TRPC4 TRPM3 TRPM7 TRPS1 TRRAP TSC22D1 TSC22D2 TSHZ2 TSHZ3 TSPAN7 TTBK2 TTC17 TTC19 TTC28 TTC7B TTI1 TTK TTL TTLL7 TUBA1A TUBA1B TUBA1C TUBB TUBB1 TUBB2A TUBB2B TUBB4B TUBB6 TUBGCP3 TUSC3 TUT4 TXN TXNIP TXNL4A TYMS TYW1B UACA UBA1 UBA2 UBA52 UBAC2 UBAP1 UBAP2 UBB UBC UBE2C UBE2D2 UBE2E1 UBE2E2 UBE2E3 UBE2G1 UBE2H UBE2I UBE2L3 UBE2S UBE2V1 UBE2W UBE3C UBE3D UBL5 UBR3 UBR5 UBXN7 UCHL1 UCK2 UFC1 UGGT2 UGP2 UHRF2 UNC5D UNC79 UPF3A UQCR10 UQCRB UQCRH USP1 USP11 USP13 USP15 USP16 USP25 USP28 USP3 USP32 USP34 USP37 USP44 USP47 USP9X UST UTRN UVRAG VASH2 VAT1L VCAN VDAC1 VEZT VGLL3 VIM VIPR2 VIRMA VKORC1L1 VLDLR VPS13B VPS13C VPS8 VRK1 VTI1A VWA8 WASL WDHD1 WDPCP WDR17 WDR26 WDR27 WDR43 WDR62 WDR7 WDR76 WEE1 WHRN WLS WNT8A WRN WSB1 WTAP WWOX XIAP XPO1 XPO6 XPR1 XRCC2 XRCC4 XRCC5 XRCC6 XXYLT1 YBX1 YES1 YPEL1 YPEL2 YTHDC1 YTHDC2 YWHAB YWHAE YWHAG YWHAQ YWHAZ YY1 ZBED8L ZBTB16 ZBTB20 ZBTB7C ZBTB8A ZCCHC7 ZCCHC8 ZDHHC14 ZEB1 ZEB2 ZFAND3 ZFAND5 ZFC3H1 ZFHX3 ZFP36L1 ZFP64 ZGRF1 ZIC2 ZMIZ1 ZMYM1 ZMYM2 ZMYND11 ZMYND8 ZNF106 ZNF197 ZNF251 ZNF253 ZNF280C ZNF331 ZNF367 ZNF385B ZNF407 ZNF423 ZNF503 ZNF516 ZNF518A ZNF519 ZNF521 ZNF569 ZNF580 ZNF589 ZNF608 ZNF609 ZNF625 ZNF652 ZNF695 ZNF703 ZNF704 ZNF714 ZNF718 ZNF724 ZNF730 ZNF782 ZNF83 ZNHIT1 ZNRF1 ZNRF3 ZRANB3
